Paper: PMC5429802
Gene lists read by software from the paper's tables and supplementary files (Rummagene). Names were converted to human gene symbols, whatever the organism studied; row order is not kept.

Column: 41598_2017_828_MOESM2_ESM.xls-THP-1-Gene_ID
Caption: identified and significantly regulated glycoproteins in CD14+ monocytes can be found in Supplementary Table **S3**  Supplementary Table S3
Genes (1178): A2M ABCA1 ABCA2 ABCA5 ABCA7 ABCB4 ABCC1 ABCC4 ABCD1 ABCD3 ABHD13 ABHD14A ACE ACP2 ACP3 ACVRL1 ADA2 ADAM10 ADAM15 ADAM17 ADAM28 ADAM9 ADAMDEC1 ADAMTS15 ADAMTS2 ADCY3 ADCY7 ADCY9 ADGRA2 ADGRA3 ADGRD1 ADGRE2 ADGRG5 ADGRG6 ADGRL1 ADGRL2 ADGRL3 ADRB1 AGA AGRN AGT ALCAM ALG11 ALG5 ALG9 AMBP AMIGO1 AMIGO2 AMIGO3 ANGPTL6 ANO6 ANOS1 ANPEP ANTXR1 ANTXR2 AOAH AOC1 APMAP APOD APP AQP1 ARSA ARSB ARSD ARSG ARSK ASAH1 ASGR2 ASIC1 ASPH ATF6 ATF6B ATG9A ATP13A1 ATP1B1 ATP1B3 ATP6AP1 ATP6V0A2 ATP7A ATRAID ATRN AXL AZGP1 AZU1 B2M B3GALNT1 B3GALNT2 B3GALT6 B3GAT3 B3GLCT B3GNT2 B3GNT5 B3GNT7 B3GNT8 B4GALNT1 B4GALT1 B4GALT2 B4GALT3 B4GALT5 B4GALT7 B4GAT1 BACE1 BAMBI BCAM BLTP2 BMP1 BMPR1A BMPR2 BPNT2 BSCL2 BSG BST1 BST2 BTD BTN2A1 BTN3A2 C16orf54 C19orf38 C1QA C1RL C2 C2orf69 C3 C3AR1 C3orf80 C5 C6orf120 CA11 CACNA2D1 CADM1 CADM2 CADM4 CALR CALU CANT1 CCDC126 CCDC47 CCR1 CCR2 CD101 CD109 CD14 CD151 CD164 CD180 CD1C CD1D CD209 CD244 CD274 CD276 CD300A CD300LF CD33 CD36 CD37 CD38 CD4 CD40 CD44 CD46 CD47 CD48 CD53 CD55 CD58 CD59 CD63 CD68 CD70 CD74 CD80 CD82 CD84 CD9 CD93 CDC50A CDCP1 CDH2 CDON CEACAM4 CEACAM6 CEACAM8 CELSR1 CELSR2 CEMIP2 CEPT1 CERCAM CERS2 CERS5 CERS6 CES1 CES2 CES3 CFP CHI3L1 CHPF CHPF2 CHST10 CHST11 CHST12 CHST13 CHST14 CHSY1 CHSY3 CLCN3 CLCN6 CLDND1 CLEC12A CLN3 CLN5 CLPTM1 CLPTM1L CLSTN1 CLSTN2 CLU CNNM2 CNNM3 CNNM4 CNPY3 CNTN1 CNTN4 CNTNAP1 COL12A1 COL18A1 COL1A1 COL1A2 COL2A1 COL6A1 COL6A2 COL9A2 COLGALT1 COLGALT2 CPD CPE CPM CPNE8 CPQ CPVL CREB3L2 CREG1 CRELD1 CRELD2 CRLF2 CRTAP CSF1R CSF2RA CSF2RB CSF3R CSGALNACT2 CSMD3 CST7 CTBS CTSA CTSB CTSC CTSD CTSF CTSG CTSH CTSK CTSL CTSS CTSV CTSW CTSZ CWC27 CXCR2 CXCR3 CYB561A3 CYBB CYSLTR1 DAG1 DCBLD1 DCBLD2 DCHS1 DGCR2 DNAJB11 DNAJC10 DNAJC16 DNASE1L1 DNASE2 DPAGT1 DPP4 DPP7 DSC2 DSC3 DSG1 DSG2 EBI3 ECE1 ECM1 EDEM1 EDEM2 EDEM3 EFNB1 EIF2AK3 ELANE ELAPOR2 ELFN2 ELOVL4 EMB EMC1 EMC10 EMILIN2 EMILIN3 EMP1 EMP3 ENG ENPP4 ENPP5 ENTPD1 ENTPD4 ENTPD5 ENTPD6 ENTPD7 EOGT EPDR1 EPHA2 EPHA3 EPHB1 EPHB3 EPHB4 EPM2AIP1 ERAP1 ERAP2 ERGIC1 ERGIC3 ERLEC1 ERLIN1 ERLIN2 ERMAP ERMP1 ERN1 ERO1A ERO1B ERVMER34-1 ESAM EVI2A EVI2B EXT2 EXTL2 EXTL3 F11R F13A1 F2R F3 FAM174A FAM20B FAM20C FAM234A FAS FAT1 FBN1 FBN2 FCAR FCER2 FCGR1A FCGR2A FCGR2C FCGRT FGFR1 FGFRL1 FGL2 FKBP10 FKBP14 FKBP7 FKBP9 FKRP FKTN FLRT1 FLT3 FLVCR1 FN1 FNDC10 FOLH1 FOLR1 FOLR2 FOXRED2 FPR2 FRRS1 FSTL1 FUCA1 FUCA2 FURIN FUT4 FUT7 FZD1 FZD2 FZD6 GAA GABBR2 GALC GALNS GALNT1 GALNT10 GALNT4 GALNT6 GALR2 GANAB GAS6 GATD1 GBA1 GBGT1 GCNT1 GCNT2 GDE1 GDPD5 GFRA2 GGCX GGH GGT1 GGT7 GHDC GINM1 GLA GLB1 GLB1L GLCE GLG1 GLMP GLT8D1 GM2A GNPTAB GNPTG GNS GOLGA4 GOLIM4 GOLM1 GP1BB GPA33 GPAA1 GPAT4 GPC1 GPC3 GPC4 GPC5 GPNMB GPR107 GPR108 GPR155 GPR18 GPR180 GPR84 GRIK2 GRN GUSB GXYLT1 GYPC H6PD HACD2 HEG1 HEXA HEXB HGSNAT HHIPL1 HLA-A HLA-B HLA-C HLA-DPA1 HLA-DRA HLA-DRB1 HLA-DRB5 HLA-E HLA-F HLA-G HM13 HMGCR HMMR HP HPSE HPX HRH1 HS2ST1 HSD11B1 HSD17B7 HSP90B1 HSPG2 HYAL2 HYAL3 HYOU1 ICAM1 ICAM2 ICAM3 ICOSLG IDS IDUA IFI30 IFNAR1 IFNAR2 IFNGR1 IFNGR2 IGF1R IGF2R IGFBP3 IGFBP7 IGFBPL1 IGSF1 IGSF3 IGSF8 IKBIP IL10RA IL10RB IL12B IL12RB1 IL13RA1 IL17RA IL18BP IL18R1 IL1A IL1RAP IL1RN IL27RA IL2RG IL36R IL3RA IL4I1 IL4R IL6R IL6ST IL7R INHBE INSR ISLR ITFG1 ITGA1 ITGA2 ITGA3 ITGA4 ITGA5 ITGA6 ITGA7 ITGA9 ITGAL ITGAM ITGAV ITGAX ITGB1 ITGB2 ITGB5 ITGB6 ITGB7 ITM2B ITM2C ITPR1 ITPRIP JAG1 JAG2 KCNA3 KCNE3 KCNMB1 KCP KIAA0319L KIAA2013 KIRREL1 KIT KITLG KTN1 L1CAM LAIR1 LAMA3 LAMA5 LAMB1 LAMB3 LAMC1 LAMP1 LAMP2 LAMP3 LAMP5 LCAT LDLR LGALS3BP LGR4 LILRA1 LILRA2 LILRA6 LILRB1 LILRB2 LILRB3 LIPA LMAN2 LMAN2L LMBRD1 LMBRD2 LMF2 LNPEP LOXL3 LPAR4 LPAR5 LPCAT4 LPL LPO LRFN1 LRFN3 LRFN4 LRG1 LRIG1 LRIG2 LRP1 LRP10 LRP11 LRP4 LRP5 LRP6 LRP8 LRPAP1 LRRC15 LRRC25 LRRC3B LRRC4B LRRC8A LRRC8B LRRC8C LTBP1 LTBP3 LY75 LY86 LY9 LYPLAL1 LYSMD3 M6PR MACO1 MAGT1 MAMDC4 MAN1A1 MAN1A2 MAN1C1 MAN2A1 MAN2A2 MAN2B1 MAN2B2 MANBA MATN2 MBOAT7 MBTPS1 MBTPS2 MCEMP1 MCOLN1 MEGF6 MEGF8 MELTF MEP1A MESD MEST METTL9 MFAP3 MFAP4 MFNG MFSD11 MFSD2A MFSD8 MGAM MGAT2 MGAT4A MGAT4B MGAT5 MIA3 MILR1 MINPP1 MLEC MLNR MMP15 MMP9 MOGS MOXD1 MPEG1 MPO MPZL1 MR1 MRC2 MSR1 MTMR14 MYORG NAAA NAALADL2 NAGA NAGLU NAGPA NAXD NCAM1 NCAM2 NCEH1 NCLN NCR3LG1 NCSTN NDST1 NDST2 NECTIN1 NECTIN2 NEGR1 NEMP1 NEO1 NEU1 NFAM1 NHLRC3 NID1 NIPAL2 NLGN4Y NMUR1 NOMO1 NOTCH1 NOTCH2 NPC1 NPC2 NPTN NPTXR NRCAM NRP1 NRROS NT5E NTSR1 NUP210 NUS1 NXPE3 OGFOD3 OLFML3 ORAI1 ORM1 OS9 OSCAR OSTM1 OTOA P2RX1 P2RX4 P2RX5 P2RX7 P2RY2 P2RY8 P3H1 P4HA1 P4HA2 P4HTM PACC1 PAM PANX1 PCDH12 PCDH7 PCDH9 PCDHB10 PCDHB13 PCDHB2 PCDHB5 PCDHB8 PCDHB9 PCDHGB4 PCDHGC3 PCNX3 PCSK7 PCYOX1 PCYOX1L PDGFC PECAM1 PGAP1 PGAP3 PGAP6 PIEZO1 PIGB PIGG PIGN PIGO PIGR PIGS PIGT PIGX PILRA PKD1 PKD2 PLA2G15 PLAU PLAUR PLBD1 PLBD2 PLD3 PLOD1 PLOD2 PLOD3 PLP2 PLPP1 PLPPR3 PLTP PLXDC2 PLXNA1 PLXNA3 PLXNB1 PLXNB2 PLXNC1 PLXND1 PNPLA2 PNPLA6 PNPLA8 PODXL PODXL2 POFUT1 POFUT2 POFUT3 POFUT4 POGLUT1 POGLUT2 POGLUT3 POMGNT2 POMK POMT1 POMT2 PON2 POPDC1 PPIA PPIB PPT1 PPT2 PRADC1 PRCP PRKCSH PRLR PRNP PROCR PROS1 PRSS12 PRSS36 PRTN3 PSAP PSAPL1 PTDSS2 PTGDS PTGER2 PTGER4 PTGFRN PTGS1 PTGS2 PTK7 PTPRA PTPRB PTPRC PTPRE PTPRF PTPRG PTPRH PTPRJ PTPRK PTPRS PTPRU PTTG1IP PTX3 PVR PXDNL PXMP4 PXYLP1 QPCT QSOX1 QSOX2 RCN1 RCN3 RECK RELL1 RELN RELT RET RFNG RGMA RNASE2 RNASE3 RNASET2 RNF13 RNF130 RNF149 RNF167 ROBO1 RPN1 RPN2 RSPRY1 RTN4R RXFP1 S1PR5 SCAP SCARB1 SCARB2 SCPEP1 SDC1 SDC3 SDC4 SDF4 SDK1 SEL1L SEL1L3 SELENON SELPLG SEMA3A SEMA4A SEMA4B SEMA4C SEMA4D SEMA6A SEMA6B SEMA6D SEMA7A SERINC1 SERINC3 SERPINA1 SERPINB1 SERPINC1 SERPINF1 SERPING1 SERPINH1 SERPINI1 SEZ6L2 SF3A3 SFTPD SGSH SIAE SIDT2 SIGIRR SIGLEC1 SIGLEC10 SIGLEC12 SIGLEC14 SIGLEC5 SIGLEC6 SIGLEC7 SIGLEC9 SIL1 SIRPA SIRPB1 SLAMF1 SLAMF6 SLAMF7 SLAMF8 SLC10A4 SLC11A1 SLC11A2 SLC12A4 SLC12A6 SLC12A7 SLC12A9 SLC15A3 SLC17A5 SLC19A1 SLC1A1 SLC1A3 SLC1A4 SLC1A5 SLC20A2 SLC22A15 SLC22A16 SLC22A4 SLC22A5 SLC23A2 SLC26A2 SLC29A1 SLC29A3 SLC2A1 SLC2A10 SLC2A13 SLC2A4 SLC2A5 SLC2A6 SLC2A8 SLC2A9 SLC30A1 SLC33A1 SLC35A5 SLC35B3 SLC36A1 SLC36A4 SLC37A1 SLC37A2 SLC38A1 SLC38A12 SLC38A2 SLC38A5 SLC38A9 SLC39A10 SLC39A14 SLC39A6 SLC39A8 SLC39A9 SLC3A2 SLC43A1 SLC43A3 SLC44A2 SLC46A1 SLC49A4 SLC4A2 SLC4A4 SLC4A7 SLC52A2 SLC5A3 SLC5A6 SLC66A1 SLC6A8 SLC71A1 SLC71A2 SLC7A1 SLC7A11 SLC7A5 SLC7A7 SLC8A1 SLC8B1 SLC9A1 SLC9A6 SLC9A9 SLC9D1 SLCO3A1 SLCO4A1 SLIT3 SLITRK2 SLITRK4 SLITRK5 SMO SMPD1 SMPDL3A SMPDL3B SORL1 SORT1 SPCS3 SPINT1 SPN SPPL2A SPPL2B SPRING1 SRGN SSR1 SSR2 ST14 ST3GAL1 ST3GAL2 ST3GAL4 ST3GAL6 ST6GAL1 ST6GALNAC2 ST6GALNAC3 ST6GALNAC4 ST8SIA4 STEAP3 STEAP4 STIM1 STIM2 STS STT3A STT3B SUCO SULF2 SUMF1 SUMF2 SUN2 SUSD1 SV2A SVEP1 SYPL1 TAPBP TCN1 TCTN1 TCTN2 TCTN3 TECR TEK TENM3 TEX2 TEX264 TF TFRC TGFB1 TGFB2 TGFBR1 TGFBR2 TGFBR3 TGOLN2 THBD THBS3 THSD7A THY1 TIMP1 TLR1 TLR2 TLR4 TLR6 TLR7 TLR8 TLR9 TM2D1 TM2D2 TM2D3 TM7SF3 TM9SF1 TM9SF3 TMC6 TMC8 TMED10 TMED4 TMED9 TMEM106B TMEM106C TMEM117 TMEM119 TMEM120A TMEM131 TMEM131L TMEM138 TMEM161A TMEM161B TMEM167A TMEM168 TMEM209 TMEM214 TMEM219 TMEM231 TMEM245 TMEM259 TMEM39A TMEM39B TMEM41A TMEM59 TMEM62 TMEM67 TMEM87A TMEM87B TMEM9 TMEM9B TMPRSS4 TMTC3 TMX3 TNFRSF10A TNFRSF1A TNFRSF1B TNFRSF25 TNFSF14 TNN TOR1A TOR1AIP1 TOR1AIP2 TOR1B TOR2A TOR3A TPBG TPCN1 TPCN2 TPP1 TPRA1 TPST1 TPST2 TRAM1 TRAM2 TREM2 TREML2 TRHDE TRPV2 TSPAN14 TSPAN15 TSPAN3 TSPAN31 TSPAN33 TSPAN4 TSPAN5 TTYH3 TWSG1 TXNDC15 TXNDC16 TYRO3 UBAC2 UGGT1 UGGT2 UGT3A2 UGT8 ULBP2 ULBP3 UNC93B1 UST UXS1 VCAM1 VCAN VIT VLDLR VSIG10 VSIR VSTM5 VWA8 XYLT2 YIPF1 YIPF3 YIPF6

Column: 41598_2017_828_MOESM2_ESM.xls-Monocytes-Gene_ID
Caption: identified and significantly regulated glycoproteins in CD14+ monocytes can be found in Supplementary Table **S3**  Supplementary Table S3
Genes (1090): A1BG A2M ABCA1 ABCA2 ABCA7 ABCC1 ABCC3 ABCC4 ABCC5 ABCD1 ABCD3 ACKR3 ACP2 ACP3 ACP5 ACVR1 ACVRL1 ADA2 ADAM10 ADAM15 ADAM17 ADAM19 ADAM28 ADAM8 ADAM9 ADAMDEC1 ADAMTS2 ADAMTS20 ADAMTSL4 ADCY3 ADCY7 ADCY9 ADGRB1 ADGRE1 ADGRE2 ADGRE3 ADGRG3 ADRB2 AGA AGRN AGT AHSG ALCAM ALG9 AMBP ANGPTL4 ANO6 ANPEP ANTXR2 AOAH APMAP APOA1 APOB APOC3 APOD APOE APOH APP ARSA ARSB ARSD ARSL ASAH1 ASGR2 ASPH ASPN ATF6 ATF6B ATG9A ATP13A1 ATP1B1 ATP1B3 ATP6AP1 ATP6V0A2 ATP7A ATRAID ATRN AZGP1 AZU1 B2M B3GALT4 B3GALT6 B3GAT3 B3GLCT B3GNT2 B3GNT8 B4GALT1 B4GALT3 B4GALT4 B4GALT5 B4GALT7 BMPR2 BPI BPNT2 BSCL2 BSG BST1 BST2 BTD BTN2A1 BTN3A1 BTN3A2 BTN3A3 C16orf54 C19orf38 C1QA C1QTNF1 C1R C1RL C1S C3 C3AR1 C4A C4B C4BPA C4BPB C5 C5AR1 C5AR2 C5orf15 C6orf120 C9 CA12 CACNA1I CADM1 CADM4 CALR CALU CANT1 CCDC126 CCDC47 CCR1 CCR2 CCR5 CCRL2 CD101 CD109 CD14 CD151 CD163 CD164 CD180 CD1D CD200 CD200R1 CD22 CD226 CD244 CD274 CD276 CD300A CD300C CD300E CD300LF CD33 CD34 CD36 CD37 CD38 CD4 CD40 CD44 CD46 CD47 CD48 CD53 CD55 CD58 CD59 CD63 CD68 CD69 CD72 CD74 CD80 CD82 CD83 CD84 CD86 CD9 CD93 CDC50A CDCP1 CDH6 CEACAM1 CEACAM3 CEACAM4 CEACAM6 CEACAM8 CEMIP CEMIP2 CEPT1 CERS2 CERS5 CERS6 CES1 CES2 CFB CFH CFI CFP CHPF2 CHST11 CHST12 CHST13 CHST14 CHST15 CHST2 CHST7 CHSY1 CLCN3 CLCN6 CLDND1 CLEC10A CLEC12A CLEC1B CLEC2B CLEC4A CLEC4D CLEC4E CLEC5A CLEC6A CLEC7A CLN3 CLN5 CLPTM1 CLPTM1L CLU CNNM3 CNNM4 CNPY3 COL7A1 COLEC12 COLGALT1 CP CPD CPM CPQ CPVL CR1 CREG1 CRELD1 CRELD2 CRISPLD2 CRLF2 CRTAP CSF1 CSF1R CSF2RA CSF2RB CSF3R CSGALNACT1 CSGALNACT2 CST7 CTBS CTNS CTSA CTSB CTSC CTSD CTSG CTSH CTSL CTSS CTSZ CXCL16 CXCR2 CXCR4 CYBB DAG1 DCBLD1 DDR1 DNAH14 DNAJB11 DNAJC10 DNASE1L1 DNASE2 DNER DPEP2 DPP4 DPP7 DSC1 DSC2 DSC3 DSE DSG1 ECE1 EDEM1 EDEM2 EDEM3 EFNA5 EFNB1 EIF2AK3 ELANE EMB EMC1 EMC10 EMILIN2 EMP1 EMP3 ENG ENPP4 ENTPD1 ENTPD4 ENTPD5 ENTPD6 ENTPD7 EOGT EPDR1 EPHB2 EPX ERAP1 ERAP2 EREG ERGIC1 ERGIC3 ERLEC1 ERLIN1 ERLIN2 ERMP1 ERN1 ERO1A ERO1B ESAM EVI2A EVI2B EXT1 EXT2 EXTL2 EXTL3 F11R F13A1 F2 F3 F5 FAM174A FAM20A FAM20B FAM20C FAM234A FAS FCAR FCER1A FCGR1A FCGR2A FCGR2B FCGR2C FCGR3A FCGRT FCN1 FCN2 FCRLB FFAR2 FFAR3 FGA FGB FGG FGL2 FKBP7 FKBP9 FKRP FLRT2 FLT1 FLVCR1 FN1 FOLR2 FOLR3 FOXRED2 FPR1 FPR2 FPR3 FRRS1 FUCA1 FUCA2 FURIN FUT4 FZD1 FZD2 GAA GABRA1 GALC GALNS GALNT1 GALNT10 GALNT3 GALNT4 GALNT6 GANAB GASK1B GBA1 GCNT1 GDE1 GGCX GGH GGT5 GGT7 GHDC GINM1 GLA GLB1 GLB1L GLCE GLG1 GLMP GLT8D1 GM2A GNPTAB GNPTG GNS GOLIM4 GOLM1 GP1BA GP1BB GP6 GP9 GPA33 GPAA1 GPAT4 GPBAR1 GPNMB GPR107 GPR108 GPR132 GPR137B GPR141 GPR180 GPR35 GPR65 GPR68 GPR84 GRN GUSB GXYLT1 GYG1 GYPC H6PD HACD2 HAVCR2 HBA1 HEG1 HEXA HEXB HFE HGF HGFAC HGSNAT HLA-A HLA-B HLA-C HLA-DMA HLA-DMB HLA-DPA1 HLA-DPB1 HLA-DQA1 HLA-DQB1 HLA-DRA HLA-DRB1 HLA-DRB3 HLA-DRB4 HLA-DRB5 HLA-E HLA-F HLA-G HM13 HP HPSE HPX HRG HRH1 HRH2 HS2ST1 HSP90B1 HYAL2 HYOU1 ICAM1 ICAM2 ICAM3 ICOSLG IDS IDUA IER3 IFI30 IFNAR1 IFNAR2 IFNGR1 IFNGR2 IGF1R IGF2R IGFBP7 IGSF8 IKBIP IL10RA IL10RB IL13RA1 IL17RA IL18BP IL1R1 IL1R2 IL1RAP IL1RN IL27RA IL2RA IL2RG IL3RA IL4I1 IL4R IL6R IL6ST IL7R INSR ITFG1 ITGA1 ITGA2 ITGA2B ITGA4 ITGA5 ITGA6 ITGA7 ITGA9 ITGAD ITGAE ITGAL ITGAM ITGAV ITGAX ITGB1 ITGB2 ITGB3 ITGB5 ITGB6 ITGB7 ITGB8 ITIH1 ITIH2 ITIH3 ITIH4 ITM2B ITPR1 ITPRIP JAG1 JAML KCNE3 KCNH1 KCNK6 KIAA0319L KIAA2013 KL KLKB1 KLRG1 KNG1 KREMEN1 KTN1 LAIR1 LAMB3 LAMC1 LAMP1 LAMP2 LAMP3 LCN2 LDLR LFNG LGALS3BP LGMN LILRA1 LILRA2 LILRA3 LILRA5 LILRA6 LILRB1 LILRB2 LILRB3 LIPA LIPN LMAN2 LMAN2L LMBRD1 LMBRD2 LMF2 LNPEP LOXL3 LPAR6 LRG1 LRIG2 LRP1 LRP10 LRP12 LRPAP1 LRRC25 LRRC8A LRRC8C LTB4R LTBP1 LTF LUM LY6G6F LY6K LY75 LY86 LY96 LYPD3 LYSMD3 M6PR MAGT1 MAN1A1 MAN1A2 MAN1C1 MAN2A1 MAN2A2 MAN2B1 MAN2B2 MANBA MARCO MASP1 MBOAT7 MBTPS1 MCEMP1 MCOLN1 MEGF9 MELTF MERTK MESD MET METTL9 MFSD11 MFSD8 MGAM MGAT2 MGAT4A MGAT4B MGAT5 MIA3 MILR1 MINPP1 MLEC MME MMP19 MMP9 MMRN1 MOGS MPEG1 MPO MPZL1 MR1 MRC1 MSR1 MUC2 NAAA NAGA NAGLU NAGPA NCEH1 NCLN NCSTN NDST1 NDST2 NECTIN2 NEGR1 NEMP1 NEU1 NFAM1 NHLRC3 NOMO1 NOTCH1 NOTCH2 NPC1 NPC1L1 NPC2 NPHS1 NPTN NRG1 NRP1 NRP2 NRROS NT5E NTSR1 NUP210 NXPE3 OGFOD3 OLFM4 OLFML2B OLR1 OR13C5 OR4D2 ORAI1 ORM1 ORM2 OS9 OSCAR OSTM1 OTOGL P2RX1 P2RX4 P2RX7 P2RY13 P2RY2 P2RY6 P2RY8 P3H1 P4HA1 P4HA2 P4HTM PACC1 PANX1 PCYOX1 PCYOX1L PDGFC PDGFRB PDPN PECAM1 PGAP1 PGAP3 PGAP6 PIEZO1 PIGB PIGG PIGN PIGO PIGR PIGS PIGT PIGW PIGX PIK3IP1 PILRA PIP PKD2 PLA2G15 PLA2G7 PLAU PLAUR PLBD1 PLBD2 PLD3 PLG PLOD1 PLOD2 PLOD3 PLP2 PLPP1 PLXDC2 PLXNA1 PLXNA2 PLXNA3 PLXNB2 PLXNC1 PLXND1 PNPLA6 POFUT1 POFUT2 POFUT4 POGLUT1 POGLUT3 POMGNT2 POMK POMT1 POMT2 PON1 PON2 PPIA PPIB PPT1 PRCP PRG2 PRKCSH PRNP PROCR PRSS57 PRTN3 PSAP PTAFR PTDSS2 PTGER2 PTGER4 PTGFRN PTGIR PTGS1 PTGS2 PTPRA PTPRC PTPRE PTPRJ PTPRM PTTG1IP PTX3 PVR PZP QPCT QSOX1 QSOX2 RCN1 RECK RELL1 RELT RFNG RHCG RNASE1 RNASE2 RNASE3 RNASE6 RNASET2 RNF13 RNF130 RNF149 RNF167 RPN1 RPN2 RTN4RL2 S1PR4 SCAP SCARB1 SCARB2 SCARF1 SCGB2A2 SCPEP1 SDC3 SDF4 SECTM1 SEL1L SELENON SELENOP SELL SELP SELPLG SEMA3C SEMA4A SEMA4B SEMA4C SEMA4D SEMA4G SEMA6B SERINC1 SERINC3 SERPINA1 SERPINA3 SERPINA4 SERPINA5 SERPINA6 SERPINB2 SERPINC1 SERPIND1 SERPINE1 SERPINE2 SERPINF2 SERPING1 SERPINH1 SF3A3 SGSH SIAE SIDT2 SIGIRR SIGLEC1 SIGLEC10 SIGLEC11 SIGLEC12 SIGLEC14 SIGLEC5 SIGLEC7 SIGLEC9 SIL1 SIRPA SIRPB1 SIRPB2 SLAMF1 SLAMF7 SLAMF8 SLC11A1 SLC11A2 SLC12A4 SLC12A6 SLC12A7 SLC12A9 SLC15A3 SLC17A5 SLC19A1 SLC1A2 SLC1A4 SLC1A5 SLC20A2 SLC22A15 SLC22A4 SLC23A2 SLC24A4 SLC26A2 SLC29A1 SLC29A3 SLC2A1 SLC2A13 SLC2A3 SLC2A5 SLC2A6 SLC2A8 SLC2A9 SLC30A1 SLC33A1 SLC35A5 SLC35B3 SLC36A1 SLC36A4 SLC37A2 SLC38A12 SLC38A2 SLC38A9 SLC39A10 SLC39A6 SLC39A8 SLC39A9 SLC3A2 SLC40A1 SLC43A2 SLC43A3 SLC44A2 SLC46A1 SLC46A2 SLC46A3 SLC49A4 SLC4A2 SLC4A7 SLC5A3 SLC5A6 SLC6A6 SLC6A8 SLC71A1 SLC7A1 SLC7A11 SLC7A5 SLC7A7 SLC8A1 SLC8B1 SLC9A1 SLC9A6 SLC9A9 SLC9D1 SLCO2B1 SLCO3A1 SLCO4A1 SLIT2 SLITRK4 SMAGP SMPD1 SMPDL3A SMPDL3B SORL1 SORT1 SPARC SPCS3 SPINT1 SPN SPP1 SPPL2A SPPL2B SPRING1 SRGN SSR1 SSR2 ST14 ST3GAL1 ST3GAL2 ST3GAL4 ST3GAL5 ST3GAL6 ST6GAL1 ST6GALNAC6 ST8SIA4 STAB1 STEAP3 STEAP4 STIM1 STIM2 STS STT3A STT3B SUCO SULF2 SUMF1 SUMF2 SUN2 SUSD1 SYPL1 TAPBP TAS1R2 TCTN3 TECR TF TFPI TFRC TGFB1 TGFBR1 TGFBR2 TGOLN2 THBD THBS2 TIMP1 TLR1 TLR2 TLR4 TLR5 TLR6 TLR7 TLR8 TM2D1 TM2D2 TM2D3 TM7SF3 TM9SF1 TM9SF3 TMC6 TMC8 TMED10 TMED4 TMED9 TMEM106B TMEM120A TMEM131 TMEM132A TMEM161A TMEM161B TMEM167A TMEM214 TMEM219 TMEM231 TMEM245 TMEM259 TMEM62 TMEM87A TMEM87B TMEM9 TMEM94 TMEM9B TMX3 TNFRSF10D TNFRSF11A TNFRSF14 TNFRSF1A TNFRSF1B TNFRSF21 TNFSF13 TNFSF13B TNFSF14 TNFSF8 TOR1A TOR1AIP1 TOR1AIP2 TOR1B TOR2A TOR3A TPBG TPCN1 TPCN2 TPP1 TPRA1 TPST1 TPST2 TRAM1 TRAM2 TREM1 TREM2 TRPV2 TSPAN14 TSPAN2 TSPAN3 TSPAN31 TSPAN33 TSPAN4 TSPAN9 TTR TTYH2 TTYH3 TWSG1 TXNDC15 UGGT1 UNC5D UNC93B1 UXS1 VCAN VEGFA VIPR1 VLDLR VNN1 VNN2 VSIG10 VSIR VSTM1 VTN WFS1 WNT5A XYLT1 XYLT2 YIPF1 YIPF3 ZG16B
